Paper: PMC9232580 (part 2 of 4)
Source: Rummagene, which extracts columns of genes from supplementary tables. Genes are given as human symbols even where the study used another organism, and not in the table's order.

Column: 41467_2022_31388_MOESM7_ESM.xlsx-10X_Retina-gene
Caption: tissue ranges from 1527 cells (subfornical organ) to 32,888 cells (liver), representing 0.69% and 1**4**  Supplementary Data 4
Genes (314): RLBP1, FAM161A, PLPPR4, LIMA1, THRB, ATP1A1, TSPAN5, UCHL1, SPARCL1, ATP1B1, GRK7, FXYD1, TYROBP, IFI6, IFNG, ACTB, WFDC2, GPM6A, P3H1, NDRG4, BTBD8, ATP2A2, CFD, DMD, NDNF, KIF5C, PCP2, NRN1, LAPTM5, CLEC3B, TMED10, GOT2, FCER1G, CALD1, ITM2A, LRRTM4, DUSP1, NRCAM, PRDM5, EPB41L2, CRYAB, FOS, NKG7, TLE4, CD3G, VSTM2B, SRGN, EGFL7, DDX17, CD81, S100A6, TIGD4, GPR160, KDR, DPYSL2, GZMB, BMPR2, PRNP, XCL1, ELMO1, CARTPT, SYT11, CNTN1, FAIM2, SRRM3, AHI1, NRN1L, YBX3, LMO4, BTG2, CALCR, C1QL1, SLITRK2, CRIP2, ARR3, ID3, SEMA6D, LBH, MBIP, SAG, NXNL2, SFRP2, PIGS, RCVRN, SLC25A36, SLC4A10, GNAI2, RRAS, LIN7A, CLUL1, SLC6A6, TF, APOE, HHATL, IRF8, PDC, PTN, DBI, EEF1A2, CD3E, TMEM47, GPR37, RGS5, GNG11, BST2, TLE2, APOA1, HSPA13, ARHGDIB, MAGI3, GNG13, PRPH2, CD93, RAMP1, NPC2, PDE6A, SCAMP1, TXNIP, DRD4, CST3, RHO, DNER, SLC24A4, DKK3, CST7, SLC6A1, ETS1, APBA3, RALGPS2, CTSD, PLD3, PCP4, PON2, PMM1, NDFIP1, AIF1, TCF15, PPP3CC, FRZB, CNGA1, CEBPB, RNF128, NTNG1, RTN1, CA2, GNB1, CNST, FAIM, PFN1, LCP1, CCL11, ADAMTS1, ADAMTS3, CEP290, SLC25A5, GNB3, CNGA3, PDE6B, GABRR2, VIM, SLC22A17, GPX4, QPCT, RTBDN, SLC24A2, THUMPD3, TRNP1, TMSB4X, CLTB, C1QA, CD52, PROS1, ZFP36L1, IGFBP5, MDK, SLC24A1, TAGAP, FRMD3, CRABP1, ALOX5AP, GNLY, ESAM, SCG2, CXCL12, PGAM2, CLSTN1, CTSW, GLUD1, S100A10, EGR1, CORO1A, OXR1, HLA-DRA, PSD, FEM1B, NCAM1, KHDRBS3, RGCC, PLXDC2, SPARC, CAMK2B, AIPL1, KLF2, SPP1, ARHGAP29, SLC1A2, CPLX3, MAPT, SLC1A3, HSPB1, LMBRD2, HPCA, YPEL2, LRTM1, KCNMA1, ITGA2B, TAF1D, ABCG2, RAC2, EMP3, GNGT1, ZNF827, S100A4, FZD5, ATF3, ELOVL4, CHL1, CSF1R, DNAJB1, SIX6, GPX1, ID1, CANX, TIMP1, APP, C1QC, IER3, ADIRF, CD74, DOCK9, NNAT, RPL10, PSMB8, LGALS1, NHERF2, RGR, ISL1, FBLN2, SFRP1, TRPM1, TULP1, ADAMTS5, CLU, LGR4, MGST1, ZFP36L2, ROM1, ADGRL2, RAMP2, RD3, CAMTA2, SV2A, PLEKHB1, NETO1, SYT4, CHRNA4, NLRX1, TMSB10, AKAP9, GPIHBP1, PAX6, RGS1, MAK, MFRP, SH3BGRL3, PLAC8, LTC4S, SLC15A2, NPTN, CCL5, PTPRCAP, STMN2, DDR1, SAMD11, CELF3, DDIT4L, NPNT, NEFL, UNC119, FSCN2, IFITM3, EFR3A, ZFP36, IGFBP7, DNM3, SOX18, SPOCK3, CCL2, GNAO1, B2M, CLSTN3, C1QB, FOLR1, PDE6C, CALY, CX3CR1, PTPRC, LSAMP, SELENOP, GABRA1, S100A1, RAP1GAP, AFF1, ISG15

Column: 41467_2022_31388_MOESM7_ESM.xlsx-10X_Spleen-gene
Caption: tissue ranges from 1527 cells (subfornical organ) to 32,888 cells (liver), representing 0.69% and 1**4**  Supplementary Data 4
Genes (330): S100A8, BLVRB, CSF1R, CD247, SYK, CD3D, CD84, FABP3, S100A6, ECM1, AIF1, C1QB, CXCL10, TSPO, LGALS3, RPN1, IFIT2, ZAP70, ALYREF, BST2, FXYD6, UBE2C, SWAP70, TENT5C, RANBP1, FCER1G, S100A4, HNMT, GLRX5, MANF, CENPF, PVRIG, GABARAPL2, KLF2, BATF3, HMCES, GMPR, PCLAF, CENPE, PTMA, DNAJB1, FABP5, DMTN, SMC2, ACSL4, TLE5, NUSAP1, RPN2, TUBB, SSR4, CD8A, BIRC5, NPM1, ISG15, GPX1, SMIM14, DUSP2, HMGB1, CD3G, CST3, CD48, POU2AF1, TCF4, VIM, UBE2B, CHPT1, SQSTM1, CADM1, TREM1, IFIT1, HBB, TSPAN13, ZFP36, GPCPD1, ARHGAP5, S1PR1, GNLY, DNAJB9, EPB41, HK3, CD79B, CCNDBP1, SPIC, BHLHA15, SELL, H2AZ1, SPCS1, APP, AHI1, LAT, CXCL8, CRAT, MARCHF2, S100A12, SKAP1, MCM6, SEC11C, PRDX4, MEF2C, CD40, H2AZ2, LCK, DNASE1L3, PPIB, TMEM154, S100A11, R3HDM4, RAB7B, IFITM3, RALGPS2, MT1A, VCAM1, NCALD, RPA3, PKM, CFD, IRAG2, UBE2O, LY86, UBE2S, PKIB, SERPING1, RRBP1, CIRSR, ATP5MC3, ARHGAP18, GZMM, NAP1L1, HEMGN, MKRN1, MNDA, CD2, ANXA1, PGLYRP1, CCL5, FKBP11, F13A1, SHTN1, PRDX2, CEBPB, EAF2, CTSW, CIART, TOP2A, CTSZ, JCHAIN, MXD1, NPL, STMN1, G0S2, PRDX5, ACTG1, XCR1, ZNF70, SLA2, RAB32, CD79A, KLRK1, GRN, AQP3, ZFP36L2, SLC25A39, SELENOP, CTSH, HMGN2, FAM111A, CD19, DUSP1, EMP3, SDF2L1, TPX2, TCEA1, CTSS, PRXL2A, NUPR1, BNIP3L, ARL4C, XCL1, SRGN, CD74, ATF3, CD3E, PYCARD, DCK, PTPRC, C5AR1, HEBP1, XBP1, ANPEP, PCNA, CAMK4, NFKBIA, PIM1, CRELD2, SNRPD1, CASP1, APLF, CD22, FSCN1, CD63, TRAT1, LAMP1, CORO1B, FGD2, TUBB4B, SNCG, DERL3, CD68, RARRES1, IRF7, MZB1, CST7, FTL, HAGH, CSRP1, PAX5, CKS2, EOMES, COXFA4L3, CAPG, RNF10, CDA, HPGD, ANXA5, PDIA4, LTC4S, TXNIP, TFDP2, GZMB, FKBP8, CD14, SEC61B, VCAN, ADISSP, HM13, PLVAP, ROMO1, CD52, HMGB2, TIMP2, ATP5IF1, PSAP, SCML4, ALOX5AP, SLC40A1, FOLR1, SPCS3, PDIA6, TUBA1B, SCIMP, FCGRT, TYMS, CTSD, MT2A, FOS, NCOA4, EBI3, TIFAB, DDOST, HLA-DRA, STRADB, SERP1, AHSP, RAN, RAMP2, NR4A2, C4BPA, AICDA, LYZ, PEF1, HBM, FCRLA, TBXAS1, OSTC, SYNGR2, SNRNP25, INMT, IRF8, HERPUD1, TYROBP, NCF1, NANS, TXNDC5, MS4A1, LMAN1, HMOX1, ETS1, SSR3, SLBP, VDAC3, CSF3R, NAGK, LGALS1, REXO2, IFI30, TMEM123, BCL11A, TUT7, CMAS, GPR82, SNAI1, SPC24, FCN1, ARG1, TRIB1, PLBD1, SNX22, INO80C, C1QC, HLA-DOB, HSPA5, DUT, STEAP4, SMC6, ALAS2, KPNA2, SERPINB1, LTB, C1QA, TK1, SGK1, TCF7, FECH, CFP, CCND1, PLD4, RDX, S100A9, ELL3, GCSAM

Column: 41467_2022_31388_MOESM7_ESM.xlsx-10X_TemporalLobe-gene
Caption: tissue ranges from 1527 cells (subfornical organ) to 32,888 cells (liver), representing 0.69% and 1**4**  Supplementary Data 4
Genes (300): SIK3, KHDRBS3, NTRK2, OPALIN, ATRNL1, ENPP2, ABTB3, MMP16, SELENOP, GULP1, PHC2, PIK3R3, TCF7L2, FRMD4A, NAV3, RPE65, KCNIP4, LDB2, MEF2C, DLG2, RBMS3, RORB, PRKCB, NYAP2, PDE7A, TNR, TXNIP, SCD, HCN1, EFNA5, HDAC9, TNS3, SLC8A1, PRR16, EPHA5, P2RY12, PRKG1, MT2A, JAM2, ANO4, CADM1, BCL11A, ELOVL7, SRRM4, LMO7, PLCB1, KCNMA1, ATP13A4, PHLPP1, ARHGAP15, UST, TMEM144, LSAMP, KCNA6, GABRB1, ELAVL2, CPED1, KANK1, NHSL1, DCLK1, MPZL1, PTPRZ1, CPQ, SERINC5, BMP6, CALCR, CLU, ATP1A2, ADAMTSL3, RNF128, SYT1, SLC4A10, IL10RB, GRIA2, GAB1, AGMO, PKP4, ARHGEF28, CHSY3, ANKRD44, ABI3BP, CHST9, TRPC4, SGCD, CTSD, DYNC1I1, TSPAN7, ST8SIA4, TF, SLAIN1, BAALC, SATB2, AHCYL2, MBP, CLCN5, GRIP1, FYN, MBNL1, SNX22, SLC16A9, SMURF1, MYO1E, GABRB3, PPIP5K2, EPB41L2, RHOBTB1, PTPRO, SCN1A, GRIK1, ABLIM1, TRIO, PPP3CA, BCAS1, USH2A, SLC16A12, SV2B, FKBP5, SOX5, SAT1, ADGRB3, MEF2A, TRIM9, PAM, THSD7B, ZMAT4, PSAP, CDH13, NRCAM, LRCH1, ITGBL1, PLEKHH1, MAPK4, LRIG1, SLC14A1, ST6GALNAC5, PITPNC1, ARHGEF26, CDC14A, PDE1A, SEPTIN4, CACNA1E, ID3, NELL2, ZFPM2, SLC4A7, SOX6, EPS15, PTPRM, SCARA5, NOVA1, MSRA, TMSB4X, ABR, APBB1IP, PDE3B, RHOBTB3, CNTN1, SH3GL2, ARAP2, GRAMD1B, GJA1, ERBIN, EDIL3, CST3, FGF14, MAN1A1, BNC2, GHR, BMPR1B, GFAP, SPTLC3, CADPS2, MOG, HAPLN2, NDST3, CCDC148, THSD4, SNAP25, KIAA1549L, PRR5L, FGF12, SLC7A11, GAD1, GRM5, EPHA4, TRPS1, GLI2, MAML3, ARSB, ANLN, TLN2, BRINP3, RPS15, GLIS3, VCAN, FRMD4B, PLLP, PDGFD, PLPPR1, PCDH17, PDE7B, KHDRBS2, FRMPD4, GLI3, SLC1A3, ETNPPL, ARHGAP24, CPE, SLC38A2, CCSER2, ADAMTS12, RYR2, KIAA1217, HMCN1, DLC1, PTCHD4, AQP4, CYP1B1, KCTD16, FOXN3, GPCPD1, PPP2R2B, GFRA1, NHSL2, EYA1, SLC4A4, GABRB2, IL1R1, VPS50, CNTNAP4, SPOCK3, ST6GALNAC3, DHRS3, DIP2B, SLC25A29, PCDH15, KCNN2, CTNNA3, DSP, SCRG1, NRIP1, DTNA, WBP1L, SLC1A2, DOCK4, NXPH1, GRAMD1C, SORBS2, XYLT1, ZSWIM6, ADAM12, CPNE4, TMEM163, RBFOX1, PCSK2, SVIL, F5, NTM, PLCB4, PIP4K2A, COBLL1, SLCO1A2, TBX15, UTRN, ENPP1, CDH19, MAML2, NRXN3, PAMR1, LHFPL3, LRMDA, PLA2R1, HOMER1, GRIA4, SEMA5A, GRK5, CLIC4, GAB2, CNTNAP2, NFASC, TMEM132C, TMEM26, CDH9, KCNAB1, GRM3, PDE8A, CDH18, KCNC2, HS3ST5, TTLL7, ZNRF3, ZNF385D, APOE, SLC47A1, SRGAP1, DPP10, ZBTB7C, PREX2, ARPP21, ZFYVE16

Column: 41467_2022_31388_MOESM7_ESM.xlsx-DNBelab_C4_AreaPostrema-gene
Caption: tissue ranges from 1527 cells (subfornical organ) to 32,888 cells (liver), representing 0.69% and 1**4**  Supplementary Data 4
Genes (319): EGFL7, MLLT11, SLC2A5, LFNG, LAT2, VCAN, ECE1, RPL10, MARCKS, TUBB4B, COX7A1, CAMK2B, NRCAM, CYB5R3, RPL31, ANXA5, NRSN1, PTPRC, LGALS1, SCG2, SLC12A2, CD9, DZANK1, FEZ1, CLDN5, CRYAB, TM4SF1, RPS18, NEFL, CSPG4, VAT1L, CX3CR1, CD320, CADM3, SEC11C, ACOT7, SYT4, CNP, TTLL7, GCHFR, ATP1A4, TMEM144, IFI6, VSNL1, RARRES2, NYAP2, DNAJC7, ABLIM1, RAB3A, SCD, TSPAN6, GPR37, GFAP, BIN1, PTGDS, TTC3, TGFBR2, S100A1, IGFBP7, ISG15, CPE, SLC4A7, TTYH1, ITM2A, TREM2, SORT1, TNFRSF1B, APCDD1, SELENOP, CST3, SEZ6L, PCDHGA4, FGL2, SYT1, GABRA1, ADIRF, AIF1, RPL23, SLC6A4, SLC38A5, TFRC, ERMN, BCAN, LTC4S, CAV2, TSC22D1, GPCPD1, CXCL14, VIM, TGFA, UGT8, TPH2, ITGAV, SULT4A1, P2RY12, ALDOC, TNK2, SLC6A11, FYN, TST, MOG, CYBA, SLC10A4, SLC18A2, OTULINL, RAMP3, AQP4, NSG1, CCT8, PLLP, ATCAY, ABCG2, ITGB2, MPZL1, STMN2, MAOB, DDC, TMSB10, APOD, STMN4, NDFIP1, SELENBP1, ANKS1B, SRGN, ENPP2, VWA5A, TMEM47, LOX, SCRG1, MEF2C, GPR17, IFITM3, PLD3, OMG, CA4, NT5E, ADORA3, INA, SERINC5, ADA2, TMEM130, SLC6A1, TPM4, SLC4A4, ITGA9, TF, CNTN1, PLD4, CERS2, MAP1B, PLVAP, GAD2, APBB1IP, KANK1, DBI, UCHL1, TAGLN3, GOLGB1, PENK, PCDH9, RPS8, ID3, FADS2, SLCO2B1, PPP1R14A, PPA1, S1PR1, MAL, CSPG5, SLC14A1, TYROBP, ARL6IP1, C1QC, FABP7, LDHA, ALOX5AP, ZFP36L2, HAPLN2, CLDN11, WSCD1, CALB2, DNAJC12, OPALIN, RAB3C, SPARCL1, CSF1R, SCG5, CTSD, SPP1, SLC1A3, PTPRZ1, C3, GLUD1, MBP, DEPDC1B, TUBB2B, NKX2-2, TPPP3, NFKBIA, MTCH1, SLC16A4, RPS12, SERPINE2, MYL12A, AGPAT4, MDH1, NDRG2, DIRAS3, CYTL1, NSG2, COMMD9, TXNIP, PPFIA2, NSF, MFSD2A, MAGED1, CALY, FSCN1, EDIL3, ATP6V1B2, SLC7A5, APLP1, PCSK1N, SNX10, SEMA5A, PCP4, LHFPL3, GJA1, CCDC194, FCGR1A, ELAVL4, ETV1, C5AR1, BRINP3, GPM6A, PLP1, SAT1, PLTP, DKK3, MGST1, ATP1B2, SYN2, CKB, SNX22, C1QB, PIGS, AGT, STMN3, SPARC, TMEM59L, LAPTM5, SNCA, MT3, SOX8, GPR37L1, ATP8A1, FGD3, LRATD2, CALCR, FCER1G, GLUL, VXN, EPAS1, PDGFRA, BST2, MDK, GAP43, CCDC50, NCALD, OLIG1, HPRT1, CITED1, B2M, CLU, THY1, S100A6, SERF2, GOLGA4, SOX6, SNAP25, NEFH, PCDHAC2, LUZP2, SLC26A11, GNAS, QDPR, FABP3, RTN1, TMEM100, EPN2, MPEG1, ATP1B1, ALPL, PEG10, CEND1, ENO2, APOE, C1QA, ID1, CBLN4, PTN, APOA1, CD53, MRC2, ZFP36L1, RNF128, S100A14, RGS5, SNCG, MAG, SV2A, SLC39A10, DDR1, CNN3, TNR, P3H1, NPC2, RAMP2, RNF13

Column: 41467_2022_31388_MOESM7_ESM.xlsx-DNBelab_C4_Cerebellum-gene
Caption: tissue ranges from 1527 cells (subfornical organ) to 32,888 cells (liver), representing 0.69% and 1**4**  Supplementary Data 4
Genes (350): CLMP, NRXN3, PAK3, ATP2B4, SYT2, SELENOP, EPAS1, LGALS3BP, CST3, RELN, LUZP2, ERMN, MMP16, IGFBP7, NPTX1, ZFYVE16, SLC1A3, SLC4A4, SYNE2, ABI3BP, TMSB10, UTRN, IFITM3, LRRC71, SNCA, CYTL1, PTPRZ1, CCDC50, C1QA, NT5E, SCG2, VIM, IFI44L, PREX2, HLA-DRA, INA, GRIA3, C3, CALCR, VSNL1, IRF1, MDK, SFRP2, FER, TM4SF1, DDAH2, TFAP2B, CSF1R, CPLX1, NEO1, SAT1, STXBP5L, CCND1, NRN1, TMEM100, ITPR1, CAV2, SLC4A7, P3H1, CKB, PCLO, PCP2, CBLN1, TRIM9, APOD, PDGFRB, PCP4, MCM7, SV2B, SLC32A1, DPYSL3, TAP1, SELENBP1, PARP14, PPP3CA, MAG, RASSF4, SLC12A2, FSCN1, KIT, DEPDC1B, CA8, PAX6, CA4, TMEM144, JAM2, IFIT1, SYT1, SPTBN2, RORA, ANLN, NR2F1, FCGR1A, SERPINF1, TIMP3, GPR37L1, UNC13C, GLUL, MPZL1, SLC7A10, RBFOX3, FGFR3, ID3, SORL1, SNAP25, TNFSF15, PPP1R14A, CFLAR, CCL8, SMC4, CAMK2B, CAMK1G, SLC6A1, SPARCL1, CERS2, SLC24A3, INPP5A, ADGRG1, LAPTM5, SNCB, NFASC, GJA1, S1PR1, STXBP1, PTPRS, LRPAP1, VCAM1, DOCK10, AQP4, MAP1B, PLXDC1, FN1, PVALB, CTSS, PDGFRA, CLDN5, PADI2, FAM111B, CBLN3, GRM4, PLA2R1, CA11, KCNC1, HAPLN2, S100A14, CCDC194, ABAT, RAMP2, TF, CLDN11, FNBP1L, PHACTR2, CX3CR1, MAL, UGT8, SCARB2, CEP76, DNER, PIK3R1, PLXNC1, ZFP36L2, ITGAV, PCDH17, SLC44A1, PLEKHH1, NREP, CCDC88A, ISG15, SERINC5, BST2, KIAA0930, SERPINE2, NEUROD1, SORT1, MLLT3, SLC1A2, NFIB, TXNIP, KCND2, MARCKS, PLP1, SLC17A7, B2M, ATP1B1, CD9, KCNK1, CYBB, CXCR4, PTGDS, KLHL13, ACSBG1, SERPING1, FRMD4B, CRYM, SEMA6A, SERPINH1, MBP, CDK6, NOL11, NRK, ZFP36L1, PIGS, MGST1, CRYAB, CNP, MT3, JAML, CELF4, IVNS1ABP, AGT, LRATD2, APLP1, GRIA1, GAD2, QDPR, CCNI, C1QC, SYT4, UACA, LAP3, ONECUT1, SEMA3D, BCAS1, OPALIN, SLC1A6, SEMA6D, TCF12, SVIL, LCAT, CALB1, NEFH, SPHKAP, IFI6, CHRNB1, CXCL10, THSD7A, AIF1, FRMD4A, PBRM1, PTPRC, MX2, EGFR, CAMKK2, COL25A1, ENPP4, XKR4, SPP1, ALDOC, TNK2, GABRA1, GAD1, SLC24A2, CCK, SOX6, GHSR, PSMB8, VCAN, ITM2A, OLIG1, CNKSR2, C4A, STAT1, SCRG1, STMN2, STK17A, SPOCK3, DCX, BCAN, TIAM1, GPR37, TSC22D4, PHYHIP, EDIL3, RNF128, BOC, EDNRB, NSG1, APBB1IP, CXCL14, NR4A2, CLU, NKX2-2, CD53, CCNG2, NEFL, ENPP2, TTLL7, APOA1, PEX5L, SAMD9, NRCAM, PLLP, TNR, GOT1, KANK1, CADPS2, VXN, ETV1, PTN, ROBO2, SYN2, NDRG4, FYN, PRKCG, SOX8, CPLX2, VMP1, SERPINA1, DBN1, LHFPL2, C1QB, P2RY12, NDRG1, MOG, SQLE, SLC12A4, FABP7, ELOVL2, GFAP, CYBA, ARPP21, LAPTM4B, SCN2A, RND3, TTR, GNG13, ATP8A1, AFDN, GPR17, HEPACAM, SNX22, ZBTB20, CTSD, SCN9A, ATP1A4, CHGB, RGS5, CSPG5, APOE, SCD, NCALD, CEMIP, TUBB2B, GBP2, IGFBPL1, LSAMP, ITPRID1, SPARC, SLC6A20, STMN1

Column: 41467_2022_31388_MOESM7_ESM.xlsx-DNBelab_C4_Heart-gene
Caption: tissue ranges from 1527 cells (subfornical organ) to 32,888 cells (liver), representing 0.69% and 1**4**  Supplementary Data 4
Genes (282): C1QA, LAT2, TOP2A, ABCA6, PDLIM5, TUT7, FBN1, AIF1, PRKD3, HSP90AA1, LAMB1, C3, ASCC3, SERPING1, SAMD9, PHACTR2, OPN4, VPS13A, SPARCL1, TIMP3, EGFL7, MYH7B, BANK1, PLXNC1, PLCB2, COL3A1, TPM2, CTSB, ANKRD1, TXNDC5, ETS1, MMRN2, RSAD2, VPS13C, TM4SF1, DOCK8, ADGRF5, AKAP12, MYOT, OGT, FKBP5, ADGRD1, RGCC, ZFP36L2, VMP1, HERPUD1, MRC2, CXCL2, FSTL1, XIRP2, ITGB1BP2, CXCL12, SLC15A2, TECRL, ABCA8, PCOLCE, ARHGAP30, MYBPC3, FYB1, SYNE2, TXNDC11, ATP2B1, SERPINH1, FNBP1, NEBL, COL14A1, C1QB, EP300, MX2, CCDC194, KIF20B, TLR2, LRRK2, OSBPL8, UPF2, LMAN1, EAF2, S1PR1, PPARGC1A, ZC3HAV1, HYOU1, BLTP1, FNDC3A, ID1, ITGAL, RYR2, ISG15, CAVIN1, MYCBP2, CD2, FNDC3B, ADCY6, TNFSF13B, CTSS, CIITA, MDM2, CHD3, SPARC, MYOM1, EPAS1, CTSZ, COL1A2, CMYA5, SLMAP, XBP1, EDEM3, ZNFX1, ITIH5, CST3, PRP4K, PTMA, PHLDB2, BST2, PRDM1, IVNS1ABP, GSN, COL5A2, IGFBP5, CAVIN2, CYYR1, SPON1, CRIM1, POSTN, MZB1, IRF2, FMO2, DTNA, ACTN2, CXCL10, ANKRD39, SEC24A, JCHAIN, ADGRE5, ATP2A2, RDX, TRIM55, CACNB2, EMP1, DOCK9, LRRC2, SMCHD1, LCP2, LDB3, TMSB10, FBLN1, LAP3, EGFR, PDE4D, AGT, ID3, DIAPH3, DDIT4, SORBS1, CD163, PTPRE, FABP5, GOLGB1, RGS5, CCDC80, IFI6, ARAP2, SMC4, ABLIM1, MLIP, DCN, SORBS2, MEF2C, APC, PLA2G2D, ZNF106, PRELP, SETX, DMD, MGP, LAX1, CYBB, CPNE3, RRBP1, NRAP, TFEC, MLLT6, EBF1, KIAA1217, EDEM1, COL6A1, FN1, IFIT1, OGN, RESF1, SYNJ1, MFAP4, CLPTM1L, LMOD2, IGFBP7, FGD2, HLA-DRA, GNLY, ENPP1, CD34, SAT1, MYOF, EEF1A1, PTPRC, HSPH1, ANKRD12, PPIP5K2, STAB1, C1QC, GHSR, IRF5, IFITM3, NHERF2, GBP2, TENT5C, ART3, KLRK1, RABGAP1L, KYNU, COL5A1, MFAP5, CFLAR, CENPE, DOCK10, MARCKS, MRC1, OGFRL1, COL1A1, COL6A3, NFXL1, PDIA6, KDR, JAK2, LRRFIP2, FAM111B, MAN1A1, COL15A1, APPL2, JAK3, PTGIS, LUM, TXLNB, NEXN, LTBP4, MED12L, CLINT1, CSRP3, NEB, ASPDH, STK17B, PTPRA, UNC93B1, SEPTIN6, VCAN, PECAM1, CTNNA3, CENPF, NFKBIA, ZBTB38, ZRANB2, SFRP1, MYOZ2, TSPAN13, PARP14, ITGA4, TXNIP, EHBP1, RASSF1, CCDC88A, VAV3, IFIH1, CSF1R, PTPRB, LMO7, RALGPS2, PDCD1LG2, FABP4, ADGRG1, KLF2, ART4, HUWE1, CAMK2D, IKZF3

Column: 41467_2022_31388_MOESM7_ESM.xlsx-DNBelab_C4_Kidney-gene
Caption: tissue ranges from 1527 cells (subfornical organ) to 32,888 cells (liver), representing 0.69% and 1**4**  Supplementary Data 4
Genes (366): USP53, C7, CIITA, COL4A3, OPLAH, PDE1C, EFNB1, COL3A1, ARAP3, CALD1, LRP2, CRIM1, RHBG, EPB41L3, NSD3, MYCBP2, CXCL10, PKDCC, NR2F1, TFRC, MGAT5, COL6A1, ZFP36L2, USP24, ABCC5, FOS, SNRPN, PLA2R1, UPF2, SLC31A2, FBLN5, RBBP8, SEMA3G, ATP1B1, ATP8A1, IFI44L, PMEPA1, ENOX1, MRGPRF, SLC17A1, RPS16, COL5A1, KNG1, TSPAN1, GATA2, SLF2, ODAD3, SLC27A6, ADGRF1, PRKD3, MT-ND1, CA2, CRYL1, GOLIM4, KLHL3, RDX, IGFBP5, SLC12A3, SLC47A2, CUBN, CLEC14A, CDH1, ELF3, RBBP6, SMC6, EMP1, DKK3, SPARC, PTPRB, TFEC, TXNIP, SETX, SLC25A6, SLC6A18, CLIC5, ACTG1, ASS1, SLC52A3, CP, UPP2, MT-ND3, HAO2, MT-ND4L, PLEKHD1, HOXA10, WNK1, ENPP1, TEK, ARID4B, G6PC1, ZNFX1, CDH16, ATP6AP1, ANPEP, HSD11B2, FABP5, FUT2, HSP90AA1, HES1, SLC26A7, COL4A4, FNBP1, TYRO3, GRN, NFKBIA, XRN1, EGF, MX2, PAMR1, BIRC3, BAZ1A, HYOU1, NPR1, COL1A1, PON1, SLC16A12, FLT1, AVPR2, SPTBN2, TRPM3, KIT, ROBO4, DAB2, SLC12A1, SLC16A7, LRBA, HSPB1, MAP1B, RESF1, KDR, KCNJ5, CDKL1, KLK1, SMCHD1, PTPRO, FBLN1, SPINT2, DEK, PTPRC, HSPA8, CD81, SEMA4G, VMP1, COBLL1, DNAH11, ALDH8A1, TGFBR2, SLC4A9, LGR5, RHOB, MAL, WFDC2, ROBO2, MYLK, DIAPH2, CHD3, TBC1D1, PECAM1, FCHSD2, ITGA1, ATP6V1C2, SCNN1B, ID3, DNASE1L3, MT-ND4, PELO, TAP1, ENPP4, CPEB4, TMEM72, HOXA5, HOGA1, ATP1A1, VASN, MT-ND5, CCDC148, SLIT2, DCLRE1C, MBNL1, DCN, DDX46, SPTBN1, ADAMTS1, ABCA5, ZFP36L1, SDC2, S1PR1, HERC6, DEFB1, HRH2, CD151, PTGFR, EPCAM, SPOCK2, PLVAP, WT1, DMD, GATM, RGL3, S100A6, PCK1, RHCG, SPTAN1, SLC4A4, SPOCK1, ENG, KLF2, NIN, THBS1, ATRX, FLNA, FYB1, PHIP, CCN2, CHMP4C, L1CAM, BHMT, IFIT1, EIF2AK2, HEPACAM2, SLC5A2, PPARGC1A, CLDN5, AEBP1, MT-ATP6, TRPM7, EMCN, TP53I11, NPNT, HTRA1, TMEM52B, UBC, UMOD, CRYAB, UBB, OXCT1, NR2F2, MT-ND2, ZMYND8, MSN, ITGB5, HOXB6, GNLY, GGT5, ITGAV, SFRP1, STAT1, EGR1, GATA3, ALDOB, PAPLN, IFI6, DEPDC1B, ITM2C, DUSP1, PRELP, SAT1, ITGB1, WLS, SLC34A3, SGK2, MMRN2, SEMA3E, ARVCF, DNAJB1, CLU, SLC30A2, OMD, LDB2, RYR2, IFIH1, NPHS2, EGFL7, HLA-DRA, NFE2L2, COL18A1, PLCB1, MECOM, PRP4K, ANKRD12, SLC16A10, ACSS3, HHLA2, TIMP3, IVNS1ABP, USP15, POLR1D, DNM3, STC1, SAMD9, VIM, ANGPTL2, PREX2, COL12A1, CDC42BPA, SLC22A12, UPB1, ADGRL4, SLC16A5, MPDZ, THSD7A, PATJ, CRB2, APP, CDS1, SLC22A6, TINAG, SCNN1G, NRK, SLC5A12, PLPP1, NES, SLC25A36, GLS, ATP6V0D2, HIP1R, AQP3, AKR1C2, CST3, HSPA5, SLC22A8, ABLIM1, NEDD4L, TPR, TUT4, PTPRQ, ARNT2, UTRN, IGFBP7, PARP14, TMEM213, NHERF4, SLC22A1, ACE, NPHS1, FCHSD1, IER3, MLLT6, ARMC7, ATP6AP2, SERPING1, FXYD4, COL1A2, FSTL1, RSAD2, TM4SF1, CD34, SGSM1, LLPH, SLC4A11, ADGRF5, TPM1, TRA2B, FTL, CD9, GHSR, SLC4A1, ID1, PKP4, ITGA4, SLC34A1, SLC8A1, CNDP1, HDAC6, FAM171A2, SLC13A3

Column: 41467_2022_31388_MOESM7_ESM.xlsx-DNBelab_C4_Liver-gene
Caption: tissue ranges from 1527 cells (subfornical organ) to 32,888 cells (liver), representing 0.69% and 1**4**  Supplementary Data 4
Genes (311): ADAMTSL2, MT-ND5, SPRY1, CCDC18, SEPTIN7, MIER1, ASGR1, DACH1, MYO9A, MACC1, ITIH3, SRPK1, A1CF, SLC17A3, RAB17, CLSPN, MPHOSPH8, ROBO2, CIITA, CPS1, EGFL7, IQGAP1, ANXA4, UTRN, RIPOR3, NUCKS1, LCP1, SMC2, SMAP1, NR1H4, PXK, KIF20B, RRM1, RALGAPA1, DNMT1, RASSF6, JAK1, PLEKHH2, PHTF2, PLA2R1, ARHGAP17, DYNC2H1, NOP56, PHIP, CD2, RELN, FHAD1, PRP4K, TFPI2, CEP135, TFEC, NCAPG, CBX5, DAAM1, HMGB2, PKHD1, DOCK10, MST1, SRBD1, NR2F1, KIF4A, AP1B1, ARL6, PCDH18, MT-ATP6, PCK1, DMD, RABGAP1L, RPGRIP1L, CD163, CACFD1, NIN, HPN, RFC3, ITGA1, ATP2B1, ENPP1, CCDC148, BGN, POLA1, FGB, DNAH7, PLD1, FGFR2, FMO1, ABCA6, SVIL, SLC17A2, SRRM2, ALAS1, C3, SLC25A36, PLEKHA7, MYCBP2, EPB41L2, FCN2, MYO9B, ADAM9, CTSS, CC2D2A, DEK, C1QTNF1, CHRD, HGF, FCHSD1, CEP83, KIF15, UACA, ARG1, MMP7, CXCL12, SLC37A4, ACIN1, MCF2L, ITSN2, CDK14, HSPG2, FYB2, SYNJ1, HMMR, EXOC6B, CFTR, IRAK3, PATJ, FYB1, NRXN1, MBNL1, PREX2, CCDC88A, ATP8A1, IDO1, ITGA4, TTF2, SMC3, GRB14, DOCK8, PTH1R, CBLB, MT-ND4, TOPBP1, ADAMTS13, FRYL, SPP1, ICAM1, POSTN, TRPV2, BPTF, IRF5, APOB, SLC16A7, HMCN1, LRRC45, OGA, C6, FGD2, PALMD, HPX, C5, LIFR, NOTCH1, MX2, AKR1C2, ARHGAP15, MT-ND4L, SAMD9, TMEFF2, SLIT2, FAM13B, CYP2E1, FMN1, ZGRF1, EGFR, PPFIBP1, PTPRC, HELLS, BRWD1, AIF1, OGT, EPB41, ITIH4, UNC93B1, ARAP3, SLC4A4, PRRC2C, KDR, CTNNA3, C4A, CENPF, GUCY1A2, EPB41L4A, CCDC194, VIPR1, TXNIP, TDO2, STAB1, SHMT1, CENPE, ITPR2, SMCHD1, TET2, ANKRD1, SNX6, EIF2AK4, MLLT6, DENND6A, EPSTI1, DIAPH3, FCHO2, FARP1, SPTBN1, AFM, TNS2, TLCD4, HEATR5B, CYBB, MACF1, ITIH1, KNTC1, VAV3, BIRC3, PLCB2, CDC42BPA, VMP1, CNTLN, ATAD2, CEP295, TUT4, SYNE2, DOCK2, FNBP1L, WDR76, HERC6, AP2A2, NAGK, JAK2, VEPH1, BHMT, SLC38A4, PTPRB, USP15, CSPP1, SYT2, KMT2E, ATAD5, KCNJ8, ZNF292, PDCD1LG2, TTC12, CCN2, MRC1, HHIP, DDX60, CRP, SEPTIN11, GPCPD1, FNBP1, SAT1, C4BPB, COLEC10, G6PC1, ADRA1A, PLOD2, COLEC11, FCHSD2, P3H2, ARHGAP42, MT-ND2, ABCB11, RSRC1, CHD3, IRF8, UBA6, SMC4, PDS5B, F12, COL14A1, CENPK, GBP2, DCDC2, C8G, EHF, FGG, TRIM37, PHF1, LCP2, NCAPD3, ECT2, ARGLU1, RASAL2, CP, SLC6A20, ATRX, CHPT1, STXBP1, NSD3, TPR, XDH, DNAJC13, FGA, DLC1, SLC39A14, PIK3C2G, TOP2A, ABLIM1, NBEA, PELO, TAT, PPP1R12A, RDX, ROCK1, TPX2

Column: 41467_2022_31388_MOESM7_ESM.xlsx-DNBelab_C4_Lung-gene
Caption: tissue ranges from 1527 cells (subfornical organ) to 32,888 cells (liver), representing 0.69% and 1**4**  Supplementary Data 4
Genes (421): SPEF2, COL4A3, KIAA1217, CCL21, FN1, CIITA, GNLY, ANLN, AK7, CENPF, ODAD2, HMCN1, KIT, ENPP2, CCN3, NRP2, SFTPB, ARHGAP15, FSCN1, MGLL, RTKN2, TLE4, CTSD, SFTPC, NEBL, DUOX2, JAK3, PRC1, CCDC88A, MMP23B, LAT2, HOXA5, AKAP12, S100A6, VEGFA, ADGRD1, EGFL7, CSF2RB, SVIL, CFAP45, TOPBP1, ACTG1, KIF15, ACVR1, ATP11A, TPX2, MCF2L, DZIP1L, ATAD5, CALD1, KIFC1, LRRIQ1, SLC11A1, LMO7, MGP, ADRA1A, CEP170, IL33R, BST2, VEPH1, ADGRF5, HSPG2, CBLB, KIF20B, LAMC1, MARCO, GBP2, ALDH1A1, EPCAM, TUT7, FGD3, PLEK, SAP30L, DOCK2, NKD1, MYCBP2, LRCH4, NEXN, KMO, GATA2, ISM1, LUZP1, ANXA5, TMSB10, IKZF3, ROBO4, USP15, NEK10, DOCK8, CTTNBP2, NPC2, KIF4A, TMEM243, BPIFA1, F8, SLC16A9, PLCB2, FYB1, TPM1, SCGB3A1, CENPE, CCDC194, CENPK, LPCAT1, HMGB2, TNS1, INSIG1, DRC1, BMPR2, HGS, DDIT4, FNBP1, SCGB1A1, DENND4A, NR2F2, SAMD12, CPED1, E2F8, SLC34A2, NCAPG, TMEM100, VWA3B, FLT4, PTPRB, FMO1, DNAH5, KIF2C, IRF5, CSF1, ARAP3, OGT, NAPSA, MYLK, SAT1, ETS1, BLTP1, LDLR, DNAH9, SLC8A1, MRC2, PECAM1, ADIRF, AKR1C2, ACSL4, ITGB7, COL4A4, AIF1, MX2, KDR, GSN, VSIG2, PARP14, VWA5A, TNNI3, S100A11, AFMID, COL6A1, FHAD1, VMAC, MFAP4, SMC2, KLRK1, CST3, FCHSD1, ITGAL, A2M, MARCKS, B3GNT4, SYNJ1, CDKL2, SPATA17, FILIP1, ADAMTS1, LRRC43, HSPB1, ARMC3, SNX10, DLGAP5, TAL1, RASSF1, CCDC175, BIRC3, WASF3, ITGA8, MMRN1, TBX3, CYP7A1, NEDD9, SNRK, NLRC5, RESF1, FASN, S1PR1, GHSR, COL12A1, SAMD9, EZH2, GPS1, SRGN, SLC20A1, FHL1, HMMR, DRC11, CCND3, POLA1, MYL12A, KIAA2012, S100A10, MMRN2, DNAAF11, NPNT, CAPS, TCEA2, STK38, VWF, SPNS2, PTPN13, ATP8A1, CFAP43, EPB41L5, CEP128, DOCK10, SEMA3G, BAZ2B, KYNU, FCRL3, STAB1, GALNT18, C5AR1, SLIT3, CEP112, ALDH3A2, CFAP44, DNAH7, CCDC78, FGL2, NR2F1, CHD3, THBS1, DMD, NOTCH4, CCDC39, GPRC5A, DIAPH1, VPS13A, REL, PTPRE, CCN2, DST, MXD3, MIER1, OSBPL3, COL6A3, KIF27, FUT2, CSF1R, PLEKHH2, PPFIBP1, LDB2, GJA1, HDC, ENPP6, NPL, COL18A1, ADARB1, DNAI3, LRRK2, TGM2, ITGA1, SGO2, DNAH6, CLDN18, CTSS, MACF1, PREX2, ANKRD50, ATAD2, TOP2A, TTC21A, PTPRC, DNAH10, MCCC1, IL18R1, MS4A2, CALCRL, ZDHHC14, FHOD1, MYBPH, ANKFN1, CFAP69, LIMCH1, KIF11, ASPM, CEP126, LCP1, TIMP1, SFTPD, AQP5, SYTL3, ANXA2, CD2, MLLT6, GALNT1, NCAPG2, ATF7IP, ARHGAP30, AGT, CFAP100, TCF4, C5, SNTB2, CDH11, SGIP1, CFAP46, SAP25, EGFR, CD163, FCN2, HERC6, STPG4, TIMP3, SFTPA1, LCP2, AGER, PTPRF, SLC13A1, HELLS, SORBS2, PRKCB, DOCK4, ITGB2, SQLE, WFDC2, RABGAP1L, DNMT1, NCOA2, EMP1, TFEC, CYBB, ABCA3, FMO5, NAV2, GPLD1, COL27A1, CKAP5, CAV2, STXBP1, IQUB, TIE1, CIP2A, SMC4, LAMA4, DIAPH3, ESCO1, EIF2AK2, MTUS1, ROBO1, TUT4, NCAPD3, IDO1, CYTIP, SPOCK2, NSD2, OGFRL1, SLPI, CREB5, CYP4B1, VSIG4, CLIC5, FANK1, DNAH11, FGD2, COL21A1, VWA3A, EPB41L2, ABCA8, SMCHD1, PTPRD, HAVCR2, RASSF4, KIF26B, RFC3, CAVIN2, FLVCR2, EMP2, TGFBR2, SEMA3E, PATJ, DTHD1, CORO1A, PRKCG, RSPH1, ADGRE5, ZBBX, MRC1, CLEC1A, AP1AR, PDCD1LG2, CDH1, ITGA4, ITPR2, FLRT3, MBIP, LRRC71, PHACTR2, PIGR, MTCH1, ECT2, EPHB6, EPSTI1, DGKZ, PGM5, CEMIP2, SRRM2, CLSPN, COL13A1, CAPN2, SLIT2, STK17A, ESRP2, C6orf62

Column: 41467_2022_31388_MOESM7_ESM.xlsx-DNBelab_C4_OVoLT-gene
Caption: tissue ranges from 1527 cells (subfornical organ) to 32,888 cells (liver), representing 0.69% and 1**4**  Supplementary Data 4
Genes (372): TMEM100, RPS8, ADGRB3, PLD3, RGMA, RNASE1, LFNG, BCAS1, S100A6, SCN2A, SLC32A1, C1QB, CALD1, APBB1IP, EDNRB, ARMCX5, CLDN5, DPP6, PDE3B, GAD2, SLC12A2, ARRB1, CTSD, MEF2A, TF, YPEL2, SLCO2B1, SLC1A2, MAG, SEMA3D, CLSTN3, GHSR, TMEM59L, SLC6A11, FRMD4A, TMEM163, TSPYL2, SLCO1A2, APOD, DKK3, CXCL12, LUZP2, GRIN1, TNR, MOG, SPARCL1, MBNL3, PEG10, PECAM1, CPE, CCDC50, ATP1B2, TNK2, LHFPL3, CYBA, PLXNB3, MGST1, APOE, SERINC5, LTC4S, ARPP21, ATCAY, ITGA9, APOLD1, MAP2, TNFSF15, CXCL14, P2RY12, UCHL1, ETNPPL, CDCP1, SRGN, PLTP, VSNL1, NALF1, C1QC, TMEM130, CHGB, CNTN1, FADS2, PCSK1N, TIMP3, GPR180, SPP1, ELOVL2, BCAN, DDX24, MEF2C, MAL, SIRT2, GLUL, PLLP, SLC4A7, PDGFRA, TM4SF1, STX2, CLDN11, STMN2, STMN4, ZDHHC9, L1CAM, LRRN1, TTYH2, LMO2, FGFR3, RARRES2, SAT1, GAD1, CYYR1, SCN3B, CALCR, SEMA6D, FYB1, RAMP3, UGT8, PLVAP, RAB3C, ENPP6, SCN1A, RGS5, PTPRC, BAIAP3, ARHGAP29, CCSER2, RAMP2, SLC12A5, NPC1, SYT1, TMEM9, MCF2L, GJC2, CSPG4, HAPLN2, SLC17A6, CLU, TFRC, NOL11, CYBB, CAV2, GPR37L1, SEMA5B, LHFPL2, TMSB10, VXN, ARHGAP5, LRIG1, DLG2, APLP1, PTPRO, ABCA9, TMEM108, SEC11C, C5AR1, CSPG5, NPC2, CD320, TST, C1orf54, LAPTM5, RHOBTB3, TCEA2, NLGN1, NOTCH1, CYTL1, ITGAV, SNX22, OPALIN, SPARC, DYNLL1, CSF1R, PLA2R1, GOLGB1, CALY, NT5E, NCALD, GPR17, NRCAM, RAB33A, SCG2, NEGR1, IGFBP7, SOX8, ANLN, CRYAB, SERPINE2, SEMA5A, SLC4A4, P3H1, PCLO, FABP7, INPP5F, QDPR, GABRA1, PTGDS, SLC1A3, CERS2, TCF7L2, SLC7A5, ADA2, SCRG1, ST8SIA3, PREPL, SLC26A11, EPB41L2, GNB4, TSC22D1, AHI1, CALB2, DZANK1, ESAM, BIN1, NFASC, TREM2, PLEKHH1, GRIA2, S1PR1, MYL12A, FBXO32, ACSL3, RNF128, DOCK8, TMEM26, ITM2A, DEPDC1B, NSG1, ID3, APOA1, VCAN, CNP, OLIG1, TAGLN3, MYO10, SLC44A1, IFI6, ZNF202, SLC14A1, ABCG2, NREP, PRSS55, CAMK2B, OTULINL, GFAP, GAP43, FCGR1A, EPAS1, ZFP36L1, C3, AAK1, ENPP2, FZD6, S100A14, ID1, PTPRZ1, LRP1B, ENO2, S100A1, ZEB2, TCAF1, CA8, GJA1, GOLGA4, PPFIA2, ADGRL4, SEMA4D, GPR75, ERMN, ATP1A4, AGT, MBP, ATP1B1, TYROBP, VWA5A, KANK1, TTLL7, TTC3, MPZL1, FGD2, MDK, SELENBP1, MDGA2, AIF1, SLC7A11, ACAP3, SYN2, OGFRL1, TMEM144, PLP1, PCSK2, GABRG2, CALCRL, ADORA3, C1QA, PLAT, CST3, SLC2A5, PCSK1, RPL23, RIMS2, SFRP2, CSRP2, LOX, SAPCD2, AQP4, EGFL7, GRIN2B, SCG5, ITGB2, MT3, FLT1, EPN2, MMP16, DBI, SLC38A5, FGL2, ETV1, NEFL, PTPRB, LRRC7, FYN, PGRMC1, CHD5, IFITM3, NSG2, MFSD2A, TXNIP, GPR37, NDRG2, CACNA1B, RALYL, STXBP1, DLX1, MYLK, DIRAS3, PTPRN2, KIAA0930, SNAP25, NDFIP1, ADIRF, B2M, STMN3, SLC16A4, CNNM1, SLC7A10, SOX6, CNN3, FGFR2, CSMD3, CX3CR1, ACSBG1, CACNA2D1, SELENOP, CD53, HSP90AB1, MRC2, PLEKHG3, LRRC71, DCT, VIM, RBFOX1, PRKACB, PSAT1, SYT13, CD9, CA4, SV2A, THY1, SCARB2, MARCKS, SLC6A20, ZFP36L2, APCDD1, TNS3
